Paper: PMC11496799
Gene lists read by software from the paper's tables and supplementary files (Rummagene). Names were converted to human gene symbols, whatever the organism studied; row order is not kept.

Column: Table_1.XLSX-Table_S4-Table_S4_Transcriptome_analyses_of_genes_related_to_VFAs_absorption_and_transport_within_the_rumen_epithelium_between_warm_and_cold_seasons
Genes (48): ABCC1, ABCD1, ABCG1, ABCG2, ACE, ACSL1, AKT2, ANKH, ATP10A, BDKRB2, CA4, CLCA1, CLIC2, CLIC5, EPM2A, FGFR1, GOT2, IRS2, LDLR, MPC2, NFE2L1, OSR1, PTGES, RIPK1, SCARB1, SFRP4, SLC16A2, SLC16A7, SLC17A7, SLC1A4, SLC20A2, SLC22A3, SLC25A4, SLC27A1, SLC38A5, SLC39A8, SLC43A1, SLC4A2, SLC4A3, SLC4A5, SLC51B, SLC6A7, SLCO2A1, SLCO3A1, SNCA, STC1, TRPC4, WNK4
